Source: Rummagene, which extracts columns of genes from supplementary tables. Genes are given as human symbols even where the study used another organism, and not in the table's order.

Genes (13): ARSD, ARSL, ATR, AZGP1, BAG1, BCL2, BCL2L2, BRCA2, CARM1, CCND1, CCNE2, CD44, CDKN1A
Column: cam40004-1432-sd1.docx-0-AKR1C4
Caption: Concordance of immunohistochemistry results and Nanostring results.Table S1. Full list of genes studied.Table S2. Results for all genes in the panel

Genes (18): CDKN2A, CHEK1, CHEK2, CLU, COL6A1, CREBBP, CTNNB1, CTSB, CYP11B1, CYP11B2, CYP19A1, DST, EGFR, EP300, ERBB2, ERCC3, ESR1, FANCD2
Column: cam40004-1432-sd1.docx-0-CDKN1B
Caption: Concordance of immunohistochemistry results and Nanostring results.Table S1. Full list of genes studied.Table S2. Results for all genes in the panel

Genes (15): FANCF, FANCG, FGF1, FLRT1, FOSL1, GABRP, GRIP1, GTF2A1, GTF2F1, H3C14, HDAC1, HDAC3, HDAC4, HDAC6, HMGB1
Column: cam40004-1432-sd1.docx-0-FANCE
Caption: Concordance of immunohistochemistry results and Nanostring results.Table S1. Full list of genes studied.Table S2. Results for all genes in the panel

Genes (14): LCMT1, LCMT2, MED1, METTL2B, METTL6, MKI67, MRE11, NCOR2, NGF, NGFR, NME1, NRIP1, PAPPA, PHB2
Column: cam40004-1432-sd1.docx-0-KRT86
Caption: Concordance of immunohistochemistry results and Nanostring results.Table S1. Full list of genes studied.Table S2. Results for all genes in the panel

Genes (25): POLR2A, PPARGC1A, PPIA, PPP1R15A, PRMT2, PRMT3, PRMT5, PRMT6, PRMT7, PRMT8, PTEN, PTGS2, RAC2, RAD1, RAD17, RAD50, RAD51, RAD9A, RPL13A, RPL27, S100A2, SCGB1D2, SCGB2A1, SCGB2A2, SERPINA3
Column: cam40004-1432-sd1.docx-0-PLAU
Caption: Concordance of immunohistochemistry results and Nanostring results.Table S1. Full list of genes studied.Table S2. Results for all genes in the panel

Genes (20): SERPINE1, SPRR1B, SRA1, SRC, SRD5A1, SRD5A2, STC2, SULT1E1, SULT2A1, SULT2B1, TBP, TFF1, TFF3, TGFA, THBS1, THBS2, THBS4, TNFAIP2, TOP2A, TREX1
Column: cam40004-1432-sd1.docx-0-SERPINB5
Caption: Concordance of immunohistochemistry results and Nanostring results.Table S1. Full list of genes studied.Table S2. Results for all genes in the panel

Genes (13): BUD23, UGT1A10, UGT1A3, UGT1A4, UGT1A5, UGT1A6, UGT1A7, UGT2A1, UGT2A3, UGT2B10, UGT2B17, UGT2B7, VEGFA
Column: cam40004-1432-sd1.docx-0-UGT1A1
Caption: Concordance of immunohistochemistry results and Nanostring results.Table S1. Full list of genes studied.Table S2. Results for all genes in the panel

Genes (202): AKR1C4, AKR1D1, AR, ARSB, ARSD, ARSL, ATF2, ATM, ATR, AZGP1, BAD, BAG1, BCL2, BCL2L2, BRCA1, BRCA2, BUD23, C3, CARM1, CCNA1, CCNA2, CCND1, CCNE1, CCNE2, CD44, CDH1, CDKN1A, CDKN1B, CDKN2A, CHEK1, CHEK2, CLDN7, CLTC, CLU, COL6A1, CREBBP, CTNNB1, CTSB, CTSD, CYP11B1, CYP11B2, CYP19A1, DLC1, DST, EGFR, EP300, ERBB2, ERCC3, ESR1, ESR2, F3, FANCA, FANCC, FANCD2, FANCE, FANCF, FANCG, FAS, FASLG, FGF1, FHL5, FLRT1, FOSL1, GABRP, GAPDH, GATA3, GNAS, GRIP1, GSN, GTF2A1, GTF2E1, GTF2F1, GUSB, H3C14, HDAC1, HDAC2, HDAC3, HDAC4, HDAC5, HDAC6, HEMK1, HMGB1, HPRT1, HSD11B1, HSD11B2, HSD17B1, HSD17B12, HSD17B2, HSD17B3, HSD17B7, HSD17B8, HSD3B1, HSD3B2, HSPB1, HUS1, ID2, IGFBP2, IL2RA, IL6, IL6R, IL6ST, ITGA6, ITGB4, JUN, KIT, KLF5, KLK5, KRT18, KRT19, KRT86, LCMT1, LCMT2, MAP2K7, MAPK1, MAPK3, MED1, MEF2C, METTL2B, METTL6, MKI67, MRE11, MT3, MUC1, NBN, NCOR2, NFYB, NGF, NGFR, NME1, NR0B1, NRIP1, PAPPA, PELP1, PGK1, PGR, PHB2, PLAU, POLR2A, PPARGC1A, PPIA, PPP1R15A, PRMT2, PRMT3, PRMT5, PRMT6, PRMT7, PRMT8, PTEN, PTGS2, RAC2, RAD1, RAD17, RAD50, RAD51, RAD9A, RPL13A, RPL27, S100A2, SCGB1D2, SCGB2A1, SCGB2A2, SERPINA3, SERPINB5, SERPINE1, SLC7A5, SPEN, SPRR1B, SRA1, SRC, SRD5A1, SRD5A2, STC2, STS, SULT1E1, SULT2A1, SULT2B1, TBP, TFF1, TFF3, TGFA, THBS1, THBS2, THBS4, TIE1, TNFAIP2, TOP2A, TP53, TREX1, TUBB, UGT1A1, UGT1A10, UGT1A3, UGT1A4, UGT1A5, UGT1A6, UGT1A7, UGT2A1, UGT2A3, UGT2B10, UGT2B17, UGT2B7, VEGFA
Column: cam40004-1432-sd1.docx-1-Double_Primary_Analysis; cam40004-1432-sd1.docx-1-Case-Control_Analysis
Caption: Concordance of immunohistochemistry results and Nanostring results.Table S1. Full list of genes studied.Table S2. Results for all genes in the panel

Genes (19): ATR, AZGP1, CDH1, CHEK1, ESR1, HSD17B1, HSPB1, ID2, IL6ST, KRT19, MT3, MUC1, NME1, NRIP1, PGR, PRMT5, RPL27, SERPINA3, TOP2A
Column: cam40004-1432.nxml--Double_primary_analysis
Caption: method and the double primaries method, as outlined in Methods. Results for the top **2**  Top ranked genes on basis of etiologic heterogeneityGene1GATA3ESR1IL6STTFF1BCL2HMGB1TFF3NRIP1BCL2L2SULT2A1PGRGTF2F1ERCC3NFYBJUNSLC7A5GABRPKRT19F3RAD50

Genes (20): BCL2, BCL2L2, ERCC3, ESR1, F3, GABRP, GATA3, GTF2F1, HMGB1, IL6ST, JUN, KRT19, NFYB, NRIP1, PGR, RAD50, SLC7A5, SULT2A1, TFF1, TFF3
Column: cam40004-1432.nxml--Unnamed_4

Paper: PMC4567028
